Paper: PMC7857697
Gene lists read by software from the paper's tables and supplementary files (Rummagene). Names were converted to human gene symbols, whatever the organism studied; row order is not kept.

Column: mmc1.xlsx-S1_-_Proteins-Unnamed_3
Genes (90): CD14, PTGES2, LBP, PPT1, IL7R, CRP, CFB, GLA, F9, GDF15, ACADM, PLG, SERPINC1, ERLEC1, QSOX2, IL2RA, ERO1B, COLGALT1, GRPEL1, C1RL, IL6ST, COL6A1, IL2RB, SDF2, POR, POGLUT3, SERPINA10, PLD3, EIF4E2, PROC, PLAT, POFUT1, C8G, IL1R2, TF, C1R, F10, F5, F11, VWA2, COMT, FGB, IL6R, IL36R, LGALS3BP, LMAN2, PKP2, DCTPP1, ITIH3, PROS1, F8, IL1RN, C2, TLE5, FKBP7, MFGE8, GGH, FAM162A, F7, SCARA5, FBLN5, IL1R1, IDE, AP2A2, RAB2A, SEPSECS, RAB1A, PLOD2, HP, F2, SAA1, MARK3, IL1RAP, GPX1, GSN, ETFA, SERPINE1, SAA2, C1S, SMOC1, SVEP1, RAP1GDS1, IL33R, NPTX1, IL17RA, VWA1, HMOX1, ITIH4, CFH, VWF
